Paper: PMC7431382 (part 2 of 3)
Source: Rummagene, which extracts columns of genes from supplementary tables. Genes are given as human symbols even where the study used another organism, and not in the table's order.

Column: 41380_2020_671_MOESM7_ESM.xlsx-Suppl_Table_2-Unnamed_11
Caption: mental retardation protein (FMRP) and microglia modules from RNA-seq studies of ASD brains (Fig. **2**)  Data Set 2
Genes (811): FGF22 PLD5 MYOF TEKT1 INMT DAB2 FAM8A1 SH2D3C VCP MFRP IRF2BPL TUBGCP5 TCF3 XPO5 ADCY5 DNAH2 NR2F1 NR4A2 NF1 NR5A2 WDR55 XIRP1 EMILIN2 GRIN3B ATP1B1 CCNJ SLC34A3 AADACL2 MADD REST STK36 EPHX2 RIMS2 ITPR1 CYP4F12 IQCE ACRBP NFIA NEB VPS13B GIMAP8 NLRX1 PXDN CCDC90B CSTA ZBTB41 RELN EIF4A1 CNOT3 USP46 GOLGA4 GNS HNRNPF RABGGTA RPS6KA3 DISC1 FBH1 SRGAP3 GAK MTMR2 CCDC14 FOXP1 BEST3 RFX8 MANSC1 OR10Z1 ABCA12 LIPE TROAP SLC22A23 GORASP2 LZTR1 SNAPC5 ZNF420 DUSP15 CD151 SRBD1 MBNL1 NCAPD2 INCENP SH2B1 TXNDC5 SCYL1 MMP8 ARHGAP21 CHD8 DUSP14 NUP98 LRRIQ1 ZKSCAN5 DEPDC7 MRTFB CNGB1 EFR3A UGT2B10 THBS3 KIAA1549 RTN4RL1 DBR1 TMEFF1 VPS18 INPP5B ATP2B4 TMEM41A GREB1L RPTN MUC17 ZFYVE9 RUVBL1 HSPA4 PTGR1 CHD7 MTMR12 PRKCA CIAO1 APAF1 ANO5 OR11L1 MUC5B ELOVL1 ARMC9 TECTA DET1 CFAP251 ABCA13 COL15A1 JCAD EPHB2 SAFB ST3GAL6 SETBP1 SYNE1 MPHOSPH8 GPX8 PDE4B LRRC8B CPZ PAOX ZNF99 ADAM18 STXBP1 DNAH7 FBXO10 CLTC PPRC1 ZMYND8 IGSF10 TLK2 PRPF39 CATSPERG CERS6 RPRD1A NOTCH3 CEP350 DAG1 POLR2A DENR PFKM LRP2 WNT5A PTEN TET1 RAB2A TBR1 SLC6A1 AOC3 BCHE CDHR5 JUP SMAD2 GTF3C1 ACP2 RNPEPL1 NFASC GOLGA3 ACACB POGZ SEC24D CUL5 HRH2 TUBA1A ROCK1 PLCD1 PROS1 FBXL5 OR8H1 ADAM22 POLRMT CDON DNMT3A UTP20 VPS4A SETD2 MPO AHNAK2 SYNE2 WDFY3 PAX5 C10orf90 ROS1 ASB1 ITGB3 CTTNBP2 TCF7L1 PSEN1 ESS2 CDH5 TRRAP SRCAP GALC SLC17A3 GTF2IRD1 APLNR AGAP2 NIBAN2 NCOR1 CHRND ATP10D CAPN10 MTHFS HIGD2A SLCO1C1 ITGA11 KIRREL3 BRCA2 NPFFR2 SESN2 MCPH1 MDN1 CDX2 PKD1L3 MEF2C MMRN2 POU3F4 ELAPOR1 GPS1 FCGBP PRCP SMARCC2 PLEC SPMIP8 CHD3 EWSR1 FAM120B PLEKHA4 ANKRD35 HLTF CBX4 ELL PLCD4 YTHDC2 MYO7A DNAH17 RO60 FEZF2 ZMAT5 MKI67 TOP1 DNAH10 FBN1 AXDND1 ARHGAP15 FBXW9 PPP1R18 RBM20 SCP2 PCOLCE ICA1 ATP12A VPS39 EBAG9 GJA10 CTNNB1 PGD MCAM CSMD1 USP18 EIF2B5 GNA11 FMO3 TSEN2 RIPOR3 ST3GAL3 CPLANE1 POPDC2 ADAM33 KIAA0232 GAD1 ASB14 GRIK5 SLC5A1 KATNAL2 IFITM2 MUC4 TBC1D2B INTU CDC42BPB CDCA7L COL25A1 ECM2 NUAK1 PAQR4 EFCAB5 MPDZ ANTXR1 DDR2 PWWP2A ITGB2 SMC3 ERP44 SCN2A BTN1A1 CLCA2 EGFR LAMB2 ARHGAP30 NUP133 TJP3 DNAH9 PPP1R15A TATDN2 SLC22A9 ABI2 WDFY4 NCKAP1 BCL11A EIF5A2 SEL1L DYRK1A MYB CGNL1 BCL6 MYH9 PLEKHA8 TPK1 STXBP3 ZNF335 CNOT2 BRSK2 PITPNM3 NTNG1 EP400 PER1 KRT80 RPL21 MBD5 BAAT TUBG1 ATP2C2 CYP4F3 RIC8A ABCC12 SLC6A4 ARNT2 RBM27 RFWD3 BMP1 TSPAN17 SBF2 EHD2 MARK2 MAPK13 FREM3 METTL14 AP3B2 LCN10 KCNMA1 TTC28 ISY1 DHX9 TTC39A TRIM6 GPR146 ZNF445 CCDC18 MINDY2 CSTF2T TUBAL3 GPRASP1 RIMS1 COLEC12 DLL1 LTN1 APH1A SLFN5 ZNF451 CUBN PTPRK BRD1 AMY2B TM4SF19 OBSL1 PEX5L TCF4 SPATA31F1 DNAH5 IQGAP3 KANK1 BLTP2 UPF1 TRAF7 KRABD3 RGMA DDX20 PPP2R1B RTF1 SV2B CYTH4 DENND10 TMC4 AGK SLC2A10 TREH PLXNB1 CHST5 UBR3 GPRIN3 KCTD20 CACNA1D SCRIB MYOM2 TBL1XR1 GALNT9 ADAMTS7 SEC16A DCAF4L2 SEMA4G SPP2 TBX18 ZNF366 SPAST PCDHB4 ISLR2 OTUD7A SLC30A5 ELK1 CACHD1 PTK7 STIL RAD21L1 IL1R2 DBNL MSH6 TRPM5 IFIH1 TRIM17 KIF18A TBC1D23 SNRK LAMC3 SGSM3 TAS2R10 CPA4 ABI3BP FAF2 ZBED4 PHF3 ADAMTSL1 ITGA2 BRWD1 GLMN ZC3H12B KALRN ITGA5 FN1 PPIP5K2 STK11 HSD3B1 MCOLN3 TCERG1L USP24 SUCLA2 SWAP70 DUSP3 SLC40A1 SLC9A1 ROBO1 MR1 HECTD1 TMPRSS2 TBX4 NLGN1 PSMG4 ZFC3H1 BCORL1 TRIP12 GBP6 LLGL1 UNK NDST4 KATNIP KCNS1 SCUBE2 CELA1 GTPBP6 TOPORS ALMS1 ADNP2 LVRN PCDHB16 MOB4 KCNH3 RDH8 ZNF117 TRPV5 KDM6B AARSD1 ANK3 PCDHA13 SASS6 GLRA2 CACNA1G NAA40 PDGFD ITSN2 PLOD3 FGD3 MYCBP2 BIRC6 ELP1 LRRC40 PTMS ZFYVE26 SUPT16H PDIA6 HMGXB3 IL20RB DDB1 ARID1B MST1R TPR CHD2 ACLY ZDHHC1 CSAD SRRM2 TRAPPC8 ADNP ZNF644 POLQ TSPYL5 DPP3 MYOM3 CNST SPAG17 AQR GON4L PNISR CYP20A1 ARNT PACS2 MYO9B HDAC2 DPP4 TRIM23 C3 GABRB3 HTATIP2 SETD5 IKBIP YME1L1 NAV2 CISH ALOX12B SLC6A3 RNF38 HERC1 CACNA2D3 ECI2 ANK2 PDLIM1 CACNA2D2 NSUN7 IFNA4 PM20D1 FAM91A1 AGL PNPLA7 THSD7A PBLD CD247 APOB CUL3 MED13L RBMS3 NISCH EIF3G CACNA1S TTN SLC8A3 TNRC6C ZNF638 CACNA1E ENPP2 SCARB2 MUC16 VAV3 TGM3 SND1 SNTG1 SYNRG TIPIN B9D1 MYO7B SP7 UBE3C DENND5B SLC4A2 ASAH2 OXCT1 SMARCC1 ANKS1A MAN2C1 DNAH11 PLXNB2 TRAPPC14 ARHGEF10L GRM5 PDCD1 L3MBTL1 TAS2R3 RFX2 CNOT1 ZNF337 TNKS DNAJB9 BRD4 APOC3 LMTK3 DUS1L CAD ZMYM2 RHOT2 GRIN2B NEK4 DENND5A PRSS55 PBRM1 SMCHD1 LTBP1 GLDC APLF DCAF11 CAMSAP1 SLC25A29 KCNC1 DCAF5 ACTL7B SLC7A7 WDR4 DCAF4 MTMR6 SF1 C1orf146 H2AZ2 HDLBP NBEAL1 SPATA13 HSPB2 CLCN7 CNOT6 DGCR8 PHF19 BSPRY MTMR9 SFPQ MYO5B MACC1 SDHA FCRL6 FRYL DIP2C RNF123 UBN2 NR3C2 ITGA7 CNOT4 SYPL2 LRRK1 AP3D1 SORCS1 TAF6L GRM7 MAP4 TRDMT1 VWCE PDE4DIP CYP1A2 SRGAP1 SEC22C LAMB3 CDC34 C2orf42 NOD2 IQGAP2 GALNT17 SH3TC2 CTPS2 OR5AC2 UNC80 OR6N2 PPP1R15B A2M PGAP6 ZNF292 LRP1 GPR139 SLC17A6 CSDE1 KIAA0319 TNIK MICAL2 PIK3R2 TRIO GNL3L PIAS1 AFF4 FBXL6 OPLAH WHR1 MYBBP1A SLITRK5 SLC33A1 ZMYND11 ZNF213 DICER1 SHANK2 OR5M9 MCM2 DST PRAMEF12 RPS6KB2 CD72 PPM1D PPP1R26 SLC6A13 NOLC1 USH2A G3BP2 SCN1A ITGA3 SH3RF3 PLXDC1 FBLN7 TTF2 PHF2 USP15 TSR2 CDHR3 FAT1 ABCA2 LDLR GNRHR SLC25A39 OR52E6 NRXN1 OPRL1 AK5 SNX5 HNRNPUL1 RETN TDRD5 SBF1 LIX1 GNAS UGGT1 EPHB6 VNN1 AK1 CASK PAFAH1B2 CST9 CHD1 STAT2 ACTN4 C3orf38 PTPRN2 ETFB PTPRM HDAC9 LRRC31 CIT PTGES EFCAB6 EPHA1 TANC2 ADCY10 MYH10 KIRREL2 UPF3A UIMC1 RYR1 SLC26A5 DIP2A CACNA1A C2CD3 SVIL TRPM7 MEGF11 TSC2 COL12A1 TOP3B RGS22 FNIP1 PIWIL4 LUZP1 GMFG OR2D2 CNPY2 CADPS SLC39A5

Column: 41380_2020_671_MOESM7_ESM.xlsx-Suppl_Table_2-Unnamed_12
Caption: mental retardation protein (FMRP) and microglia modules from RNA-seq studies of ASD brains (Fig. **2**)  Data Set 2
Genes (351): LY96 RHPN2 GNG5 CHPT1 HEY2 GLIS3 CTDSP2 SBF2 TSPO SCARA3 MCL1 TMX1 NEK6 IL10RB BST2 LPP TAGLN2 CHSY1 MERTK TMEM51 CTSH LYN PLOD2 IRF9 YES1 PITPNC1 ABCA1 RPL14 BNIP2 ANO6 HEBP2 TDP1 SIPA1 DCAF12 LRP4 CDK2AP2 ALDH4A1 ACOX2 PRCP CDKN1A MYH9 SASH1 HSCB RNF114 SELENON IFITM2 NES PSMB8 YAP1 RPS27 EMP3 CCNK GNA13 SNRPG CYP4F11 STOM ALDH9A1 RPS15A HIBADH AK2 APPL2 TGFBR3 GNA12 TM4SF1 NXT1 ADD3 TBL1X SHMT2 NQO1 ANTXR1 VIM TPP1 EPHX1 S1PR1 C1QTNF1 RPL18 TMBIM1 AKR1C3 IFITM1 MOB3C TMEM216 USP3 DECR1 IFITM3 FYN ACSL5 RPS6 CAV1 IGFBP7 CACHD1 RHOBTB3 GATAD2A FCGRT ZFP36 KLF15 STK3 H1-2 LGALS3 HSDL2 H2AC20 DDIT4 CPNE3 NINJ1 BBOX1 ICAM2 SP110 ADAMTS1 CALR ASCC2 LIX1 HSPB1 AHNAK SCRG1 ZC3HAV1 CEBPD OAF DHRS3 DYNLT1 SLC16A3 FAM111A TRAF3IP2 PTTG1IP CD68 COMT ITGB1 PLCD1 RHBDF2 ADORA2B ANXA5 TSEN34 EFNA1 WLS CSRP2 PARP4 PODXL FERMT2 FSTL1 MVP RRAS GSTP1 TRIM47 DTNA MAPRE1 ITPKB NIBAN2 AQP4 SORBS3 PLIN2 CPT2 ACTL6A TAP1 CNIH4 PSME1 PPFIA1 STAT3 AGT IFI35 LRRC32 SERP1 UBE2L6 NFKB1 VANGL2 TRIP6 SRGN BAG3 SAT1 PON2 PIR FGF2 MYL12A NHERF1 ANXA2 HLA-A SHC1 ATP6V0E1 SNAP23 SEC11A CARHSP1 DBI SAR1B ALDH1L1 RAB31 COL4A1 GJA1 RIN2 RPN2 TGFBR2 MAPKAPK3 VAMP5 CDC42EP4 EMX2 PRDX1 TIPARP SDF2L1 RAB34 LEPROT PARP14 PSAT1 SOX9 PLTP FTL TGM2 NFIA ENTREP1 FAM107A APOE S100A10 SOX2 FGR DSE PIEZO1 SERF2 NFKBIZ SLC15A3 CHST3 CD81 SAP30L SEC61A1 APOL3 TLN1 S100A16 GRAMD2B EHD4 DDAH2 SOD2 CCDC50 CFLAR RFXANK FGFRL1 ZIC2 GPR137B HLA-E C1orf162 LRP10 PTBP1 SERPING1 ROM1 EXOG ITGAV YBX1 CD14 KANK1 PHF11 CXCL16 SERPINA3 CD151 SEMA4B ITGB5 HDAC1 VAMP8 BTG1 CMTM3 RPS19 ANGPTL4 AXL IL18BP FXYD5 PLSCR4 CEBPB SLC7A2 CYB5B TMT1A XPR1 STOX1 S100A8 GBP2 EDNRB TRIOBP PTPN12 GNS ZFP36L1 PDK4 H2AJ GNAI3 TP53BP2 TNFRSF1A GNAI2 SLC44A2 CIB1 CDH5 CYBRD1 PALLD EMP1 ARHGEF6 CCNG1 LAP3 ECI2 XAF1 CAT RUFY3 NRAS FBXO8 LAMB2 CDK4 TIMP1 PNP SLC39A1 UBXN2A LRIG1 ASAP3 ATP1B2 AK4 NTRK2 HADHB ZFHX3 MT1X GPT2 TYMP SLC3A2 ITGA6 ACAA2 B2M RAB5C JAM2 PRDX6 TUBB2B CNN3 GFAP NECAP2 ACOX1 PPP1R14B CLIC1 SERPINB6 WASF2 MT1M EPAS1 TMEM150A HMG20B NFE2L2 RAP1B MSI2 BCCIP TAF10 SLC39A12 BGN NPC2 CLDN5 TTC38 MGST1 ELF1 FAM89A MSN IDH1 RAB3IL1 DEPP1 IL17RB TEAD2 IGF2BP2 RDH10 ZNF423 SUCLG2

Column: 41380_2020_671_MOESM7_ESM.xlsx-Suppl_Table_2-Unnamed_13
Caption: mental retardation protein (FMRP) and microglia modules from RNA-seq studies of ASD brains (Fig. **2**)  Data Set 2
Genes (511): C1QTNF1 PMP2 HAP1 MYOM1 NRSN1 CEND1 PCYOX1L SLC17A7 CKMT2 CLEC4G FGF1 CA7 APOD LRRC38 PADI2 PRODH HTRA1 BMPER RASGRF2 SIRPA CCNO OSBPL1A CHRD EFR3A SERTM1 PKD2L1 ICAM5 ATP6AP2 SCN2B ERLEC1 ARHGDIG PTK2B MMD2 LIPC RHBDL1 GPR83 KCNA1 RHBDD2 GJB5 FAM131A ABCC12 NPPC KCNJ10 CYGB CST3 GLRA3 CORT COXFA4 RIMS2 ATP2A2 TMT1A RPH3A CACNB4 ADRA1D CDH9 PWWP3B RASD2 AK5 LDHD OMG B9D1 DUSP3 AIFM3 PMP22 HSPH1 IFI27 CCK HEPACAM MAP2K1 MEI1 PPP1R14A ADRA1B HABP4 GPR158 ALDOA ANKRD34C OLIG1 MAL2 KLK5 LYNX1 GHITM HSD17B14 MAP1A DYNLT3 KIF1C SLC2A4 KNCN ATP10B RORA CACNA1F RGS4 GPR146 DNM1 CHMP4C GNA14 GRIN2A B4GALT6 IPCEF1 PLEKHB1 SLC2A13 ISCU GSTA1 GPM6B HLA-DRB5 LMOD1 RCAN2 SEC14L2 CREG2 RAB11FIP5 GLDN AQP9 NAP1L5 NKIRAS1 CLU PCSK1 PITPNM3 RAB7A ADAMTSL2 NRIP3 HIPK4 HLA-DQB1 CDH8 KCTD8 PRSS16 LMBRD1 APLP2 SLC22A17 GRIA4 CHST6 REPS2 ARHGAP10 ADAM22 KLF9 CYP27A1 CA4 AGBL4 KCNS1 EAF2 FAM174A SCG2 HOGA1 PRKCB MAG FNDC9 ICOSLG ANKRD65 HIGD1A GASK1B PAX7 GABRD CAMK2A ENTPD3 GRAMD2B METTL21C NACC2 CAPN3 ENPP5 IDH3A PPIP5K1 DNAH9 ITPKA PACSIN1 SKAP2 ALAD NET1 NAP1L2 CABLES1 CAMK1G OLR1 PTPRN CPNE6 GBP4 PHYHIP MCHR1 RIMS1 SBDS PRNP GPR6 MECR PRRT1 SHROOM4 ITPR1 ARHGAP26 PEBP4 EPB41L2 FHL2 FXYD1 CD74 KCNAB2 PAQR8 RASAL1 MEF2A C1D MDH1B CXCL14 NPTN MBNL2 AQP6 CABP1 GABRB2 COBL RRAD CRTAC1 SLC32A1 RHBDL2 MAOB GM2A LHPP NETO1 PCP4L1 MAPK9 CX3CL1 ACSM5 RSPO2 GABRA4 PDYN CTSH PAMR1 SLC25A18 IFNGR1 GABARAPL1 CREB3L3 RTKN DRD2 CTXN2 ATP6V1E1 MAEL MYRIP PTPRR ARHGEF4 EVI2A EGR3 CHCHD10 IL17D HHATL ANO3 CPLX1 FBXO41 ADAMTS4 CTNNA3 SLC6A12 GABRG2 PLA2G4C ARHGAP24 SLC30A3 HADHB LMAN1L GLB1L3 ITM2B NPFFR2 KCNK1 HTR3B PTHLH FHIT ATP1A1 HAPLN2 ATP6V1G2 HDC BSCL2 GPR155 APOL2 CD244 CCDC69 ACYP2 HIGD1B NPTX2 FRMPD2 POPDC3 HLF HPRT1 PTGER3 GNG3 RGS5 CHN1 HSPB3 PRKCG GRIN3A CDC37L1 ARHGAP22 GAD2 ARPP19 IQSEC1 CBX7 FAIM2 ARL1 ROS1 SCN1B EGR4 RAB37 ME1 CNP CXCL5 PPM1H EXTL1 DCAF6 SH3GLB2 S100A13 MYH14 PARM1 MEPE OCEL1 SGK2 SFTPC SDC4 HIPK2 RARB RNF11 SLC12A5 HPSE2 ADAP1 CMTM5 LGI3 ALDH6A1 RSPH1 CYP46A1 KIF17 SCRG1 PLLP DKK3 CLYBL KCNC2 SEPTIN4 KCTD4 PPP4R4 FMO3 ERBB3 CHDH S100B PCDH20 PRKAR1A CA2 HLA-F ANXA11 HTR2A KRT17 PABIR2 GSN MORN5 NRGN S100A6 HPN SLC38A8 CHADL NEDD8-MDP1 EPB41L4B ARL8B PPL PIP5K1B DGKG SH2D5 RGN FBXL16 HPCAL4 DDN OXCT1 CHRM4 DAAM2 SCN1A CHIC1 SLC48A1 GNPTG IGSF1 P2RY14 ANKRD40 PTGS1 DNAJB4 HPCA NRXN3 KCNH3 MDH1 MOCS1 SLC6A17 COPS7A CCDC89 RASGRP1 KCND3 MRTFB RPS6KA4 GABRA1 PTPRH ANXA6 MAP7 PDE1B KCNG3 FAM47E DGKB ARHGEF37 PPP1R1A MICAL2 COX4I2 CPLX3 GOLT1A CPEB1 SCOC CA11 CDC14B CRHBP FMN1 NPPA ESYT3 MFAP3L PRR18 CYP4F11 DNAI7 GUCY1B1 COL5A3 MYH11 FBLN7 ATP13A4 SEC14L5 NDRG4 IRAG2 KLK7 SEPTIN8 PCP4 PVALB BAMBI GOT1 GLS2 RERGL HSPA2 IMPA1 RASGEF1A LAMP2 PTPN3 SLC25A22 NPAS4 TAMALIN NIPAL2 OXR1 DNAJA4 MT3 GPR37L1 DNAJC12 RNF128 RAB3B CA13 RXFP1 NPTXR SHISA4 ISG20 GCNT4 GAL PAQR6 KLK6 RAB27B MAP3K5 ACAN OGDHL HTR5A FBXO2 CDK5R2 CDK18 MAPK10 NDFIP2 LRP11 EFHD1 ANXA7 CCDC13 EPAS1 DIRAS2 ARRDC2 KANK1 NECAB2 IDS ATP6V1C1 NCEH1 RWDD2B KCNAB1 KCNIP4 CYP2J2 GALNT6 RHEBL1 RAPGEF4 PAQR5 SDR16C5 ADPRHL1 CADPS2 PLP1 ENPP2 CD9 EPDR1 GAD1 HLA-DQA1 OLIG2 FGF14 MAST3 GDA HSPB6 PLAAT3 CNTNAP1 ACSBG1 CPNE9 P4HTM CPM GLRA1 AMPD3 NAPB EHD3 LIPA PRUNE2 ELOVL7 PYGM SH3TC2 NOMO1 NOS1AP GFAP PLXNB3 FSTL4 GLRX2 PGP

Column: 41380_2020_671_MOESM7_ESM.xlsx-Suppl_Table_2-Unnamed_14
Caption: mental retardation protein (FMRP) and microglia modules from RNA-seq studies of ASD brains (Fig. **2**)  Data Set 2
Genes (414): POLR3F RAB6C RAB6A NDEL1 LYPD6B HECTD2 KLF10 INPP4A FAM169A SCG5 RTN4 PLD3 PPP3CA TMEM8B EPN2 NRXN2 TRAPPC10 ABI2 PIP4P2 PTPRN2 C2CD2L GIT1 SLC1A1 YWHAH FBXW11 MOAP1 PAFAH1B1 CLSTN3 APP MIA TBC1D22B SLC25A4 BTBD1 ABHD14A SLC1A6 NCS1 GNAQ BLTP3B PAK1 SIRT2 NUS1 CCDC106 WSB2 PNMA2 CAP2 TM6SF1 DLGAP1 KCNK3 PNMA8B ATRNL1 SCYL1 FBXW7 INPP5F HYAL3 CLPTM1 ANKRD34A CLSTN1 SLC4A3 LIN7B PRKCZ DSTN ATP2C1 USP11 NPY1R MGLL VPS35 ATXN1 WBP2 NGRN HS3ST2 RALYL SLC25A44 STAM YWHAG ENTPD4 DEAF1 EXOC6 TRPC3 GLYR1 LONRF2 PER1 RFK PITHD1 EEF1A2 PIP4P1 SMAP2 ATP13A2 SYT3 SLC9A6 PCDHA2 MAP2K4 PJA2 CHPF SLC8A2 HSP90AB1 GDAP1 ABHD12 TRUB2 SLC25A14 SLC8A3 PEBP1 PPP3CB DMXL2 RAB11A GABRA5 NAPG PCDHA5 SLC4A1AP PRKACB CRBN OPA1 UBQLN1 AKAP11 ARL6IP5 SERINC1 CORO1A ADAM23 RAB3A STXBP1 PRKN NRXN1 SCN2A TRIM23 MAPK8IP1 PEX11B EEIG2 SCAMP5 CES5A NUMBL MTPN SNAP91 PCDHA7 RAB39B SLC3A1 VPS53 MARCHF1 SLC9B2 DLG2 PI4KA NAPA ZCCHC12 GLRB ATP6V1D DLG3 MAFB CLTC APBB1 MEF2D MTCH1 AMPD2 RAB6B SGIP1 ULK2 REEP2 UBR3 GPI TRUB1 GALNT14 LARP4B ANKRD13D FKBP1A COMMD7 FAM204A WDR7 PRKCI PCDHA8 GRM1 CCDC6 NARS1 CACNB3 NRSN2 TRAPPC6B MYO16 OLFM3 HNRNPH2 PRKCE FAR2 PCDHA4 DNAJC5 ATP6V1A OTUB1 ATG5 CHST2 ARHGEF9 DNAJC6 TAX1BP1 RAB3C ACSL4 CALM1 LINGO2 PDE4A LDB2 TMEM183A ATP2B1 PLA2G15 ATP6V0C PIK3CB MBLAC2 ZC3H15 TMEM62 SLC30A9 ERC2 GRINA PPP1R21 PPP1R2B DCTN1 RAB2A PPP2R5B DMWD ENOPH1 SUCLA2 CEP68 CYP4X1 GPRASP2 ARHGEF7 FGF12 AMN1 EIF4E MGAT4B SPOCK1 NUDT14 NDFIP1 INPP5J KLC1 PGM2L1 RGS2 ITFG1 RBFOX3 PREPL RGS7 ECPAS ATP1A3 TM9SF4 ATP6V0E2 CLIP3 FBXL17 TSC22D3 ARL6IP1 PIK3IP1 GLS GAP43 DLG4 CAMKK2 CNST DNM1L MAP1LC3B2 RETREG2 NECAP1 ATL1 ZER1 ATP8A1 PCDHA13 PRAF2 RTN4R CYB5D2 MAPRE2 FBXL2 JPH4 KIF3A PCDHA9 MLF2 ACOT7 ATP6V1H VAMP4 BEX2 OLFM1 DNAJA2 MYO5A PCDHA1 SCN3B CHMP5 BAG4 TM2D3 BEND6 ATP6AP1 YWHAB PPP2R5A ELOVL4 LMBRD2 KHK BTBD10 MADD HK1 HSBP1 TMOD2 SEC61A2 PCDHA11 STX12 GPR137C SVOP IFNGR2 CALM3 CNKSR2 CRY2 ZDHHC17 NUDCD3 ABHD8 COMMD9 ARF3 PSMD1 PCDHA10 MINDY3 EIF4A2 CHAC1 CDH13 TRIM37 CDKN2D DACT3 DCLK1 MGAT5B ARL6 APLP1 TRNP1 ASPHD2 PCMT1 ARL15 TSPYL1 HGSNAT SH3BP1 CLTB ATP6V1B2 PRKRA ATP2B3 AGK MTX2 AP3B2 RABGAP1L CACNG3 VPS29 NGEF TSPYL4 DUSP8 CADM3 RND1 ASTN1 GSR GAS7 NSF ACTR2 ZFYVE9 RTN3 ATP6V0A1 PNMA8A NDRG3 NLK NOMO2 MAP7D2 PDP1 MAPRE3 MTMR9 OTUD5 FKBP1C SHANK2 AP2M1 CDK20 ZYG11B PPP1R9A MYOM2 DUSP23 PPP2CA NKRF SPATA2L BTRC SELENOI PNPLA6 ARHGAP32 LHX6 PIGX HOMER1 TSC22D1 CNTN1 SV2A RABGEF1 ST3GAL5 EPB41L1 FN3K STMN3 DUSP22 MTMR7 FAM8A1 CPE MAGEE1 BCL2L10 AKAP6 SYT1 PRKAR1B ARL4C PMM1 OSTM1 LNX1 NCDN SEZ6L2 FBXO34 ACTR10 GABBR1 DDX24 DZIP3 IGSF8 CYB5R1 PCDHAC1 GSK3A STOML1 MAN2B2 ENO2 CACNB1 DNAJC30 FBXO28 NAP1L3 PCDHAC2 BBS7 SRPK2 TMEM70 ATP6V0D1 C2CD4C

Column: 41380_2020_671_MOESM7_ESM.xlsx-Suppl_Table_2-Unnamed_15
Caption: mental retardation protein (FMRP) and microglia modules from RNA-seq studies of ASD brains (Fig. **2**)  Data Set 2
Genes (710): LY6K TARS3 TIPE1 PPP1R13B IRAK3 TIAM1 MARCHF11 ESYT2 DEF8 VPS41 ACE ARHGEF3 PHLDA3 UBE2E2 ELMO1 TXN LNPEP P4HA2 GALNT3 KCNK4 NTAN1 OSTF1 N4BP2L1 USP43 FRA10AC1 SPATA20 PLAAT1 EIF4E1B NXPH1 SORCS2 HTATIP2 ITSN2 WWP1 ERBB4 PLCB2 LGI4 FRMPD4 UNC5C CAMK2B AOAH DHRS9 COX19 PITPNM1 PALM2AKAP2 ACP2 NT5E PANX2 TNFSF12-TNFSF13 SNX14 LMTK1 MAF DNAAF11 ZBBX MGAT4C CLIC5 SULF1 CREBL2 KITLG REEP5 DIS3L TRIM72 NDUFAF4 TACR2 FGF16 JAKMIP1 NTM PTPRT CHRM2 MAP3K12 HR VAMP2 IFFO2 FRY NPAS1 C2CD2 MAPK4 LRRN3 DCBLD1 SPTB PGBD5 CSPG5 THRB NTNG2 CMAS C2CD4D AIG1 SYNE1 CAMKK1 SGSM1 IGFBP6 SLC9A5 SNTG1 HNMT COG1 SCIN TMEM65 MYLIP CLDN10 CUX2 PIP4K2C NGB SHC4 OTULINL NPM2 WFDC1 GRIK4 TOMM34 STX1A ABI3BP TPRG1L NME7 CNTD1 SEMA4A SANBR AGGF1 ACBD4 ANKRD24 AKIP1 ST3GAL6 SLIT2 YBX2 HCRTR1 EHBP1L1 FGF5 PDGFA PITPNA UBE2A GPR68 KNDC1 TAPT1 KLHDC1 LPIN1 SLITRK5 CBLN2 PRPH HTR1D PRKACA ZBTB4 TYW5 SUSD5 INPP1 AK8 SH3GL3 NPAS2 PCSK2 CISD2 MRPS25 CNTN4 SAMD5 SGPP2 PDZRN4 LIMS2 GABRB1 REXO2 PNOC RRAGD GRAP2 GRAMD1B SYTL5 CD47 TRAF5 KCTD16 CFAP263 KGD4 SFT2D1 DRD5 SLC29A3 LGI2 FABP3 SLC9A1 ARMCX3 PNMA5 NOL3 CACNA2D1 ORAI2 CELF4 LRRC56 PERP ATP8B1 MMD L3MBTL4 NT5DC3 SYBU FOXH1 ANKH CROT KCTD2 RETREG1 CHRM1 PRMT8 BACE1 NALCN UBE2V2 ANKS1B STXBP5 SH3BGRL CLDN1 NMB GREM1 ADAMTS8 CHGB RALGAPA1 KCNMB4 RTBDN TRIM14 SYNGR3 RAB5B DNAJC16 AGPAT3 RBP4 LAYN GRM7 CACNA1I PPFIBP1 CCDC149 ARHGEF25 SESN2 CNRIP1 ABCG4 KCTD21 CHN2 SYAP1 PLS3 VMO1 CACNA1C AKTIP CCDC158 DUSP7 KCNF1 SOCS5 RAB40B RBM24 LRATD1 TGOLN2 LGR4 OPTN FAAH SIAE DUSP19 LRRC2 NME5 DRC5 CRISPLD2 PLCH2 SESN1 ANGPTL6 CHCHD4 NPY BEGAIN SRPRB SRD5A3 GPR162 HTR7 CASKIN1 OSBP2 PURB NOS1 CYP2E1 TRPV6 SMAD7 USP46 DENND4B ACADL PROK2 CCDC148 SPTSSA P2RX5 PPEF1 SHISA9 CSGALNACT1 CDH10 RAMP1 ATP2B2 GFPT2 LPCAT4 PAK6 EPHX4 RIMBP2 STX4 GPR176 TMEFF2 CNTN6 ALCAM PIGZ OCIAD1 RESP18 EPHX1 SCN4B SLC25A23 PSEN2 SAMD3 BMAL2 CYB561 DOC2A ST8SIA5 SNX9 VPS36 SLC66A3 NEFM CLXN KCNQ4 ABI1 BEAN1 CHRM3 ZNF804A NANOS3 FGF11 DIPK1A TK2 ARAP2 PRCD SSTR2 CSMD1 RAMP3 TAP2 RAB15 KCND1 EFCAB6 PDZRN3 MBOAT7 ALKAL2 LARP6 DLEU7 FBXO44 TAGAP CAMK1 CAMK1D AIFM2 ATF7IP2 PPP1R42 TTLL7 BRI3BP GPR160 ACSL3 CHMP2B PID1 SSTR1 IL13RA2 N4BP3 AGBL3 ENTREP2 KIFC2 GLIS3 YPEL3 CHSY3 TMEM41B G0S2 GRPR NUBPL SNAPC5 EDIL3 THEM5 UBE2B FLT3 PPM1M TCEAL1 SNX21 FOXP1 GPR61 IL12RB2 SLC16A11 KCNT1 TMPRSS9 ISM1 GDF10 VWC2L DTNB GSTK1 PFKP NECAB1 STK32C PTER R3HDM1 DDHD2 BTBD8 SLC41A2 ANKRD6 SYCE1 ADAM11 BAIAP2 CDH11 ABLIM1 KLHL2 PTPRE LAMB3 SPEG CERT1 PCDH11X ATP1B1 RTL8C GPRASP1 ARL4A ESRP1 DLGAP2 PPP1R14C GBA2 DNAI4 KCND2 C1QTNF2 PSMG1 LRRTM1 OAT AP4S1 HAGHL CYB561D1 PIH1D2 PP2D1 CACNA1G SLC25A27 MATK PELI3 BMAL1 KIF5A PLEKHA1 PTCHD1 TCTA RAB22A PSD NR3C2 PCDH10 PPFIA2 FAM185A PIM2 SPRY2 RAP1GAP2 LRRC4C SLC6A11 SLC19A3 UPP2 GRP MAGI2 RPP25 CALN1 PITPNM2 USP12 PODN NCOA7 KLHL4 DNAH7 TMEM54 CPNE4 IGF1 PNMA3 NR1D2 CHD5 BIN1 DPP8 PARVB ZNF580 TBC1D9 ZNF385B TCEAL6 KIF5C SRXN1 NICN1 CHRNE WNT10B OPRK1 GABRG1 LRRK2 RIN1 ZCWPW1 BECN1 TMEM117 PARP8 FGF9 TMEM200A FUT8 DGKE NEIL2 SLC29A1 MAP1LC3A UNC13A IQSEC2 ZFAND2A PIGB SERINC3 KCNIP2 ACSL6 AGAP2 TMEM179 HSD17B11 TMEM196 TAC3 EBAG9 TMC7 SAV1 UPP1 PDE2A CRIM1 SNCA TBC1D20 NPNT MAPK13 MTG1 PIP5KL1 USP14 SPATS2L CDC42SE2 GLT1D1 MED10 SGSM3 CALY CGREF1 KCNH5 PIK3CG MMP17 COL23A1 TUBB4A ACHE CTSF ARPP21 DTNA TBK1 JAZF1 SLC26A8 HAS2 LUZP2 RAB12 DNAJC27 COL20A1 TRPC4 RAB5A PNPO NDUFAF1 RET SPAG1 PTPRK KIF16B PIK3R1 UFM1 FXYD7 TMEM50B TMIE ADCY8 MAN1C1 ICA1 NAGPA GCHFR SPRN CPNE7 GRIN2D SLC24A3 HLA-DRB1 RUBCNL RYR2 PSMD12 SULT1A1 ARMCX2 RGS11 DNER FYRD1 MYADM SOSTDC1 JAK3 SYT5 TAFA1 RAP1GDS1 CAMK2N2 LRFN5 GOLM2 KIF1A LYSMD4 CDK14 CKMT1B ST6GALNAC5 AMBN ARID5B SPRY4 RIT2 NCALD SERPINE2 PARP2 CPLANE2 UBLCP1 C1QL3 JAK1 LMO4 FAM174B APOL3 HHIPL1 IGIP ARHGEF33 HAS1 BATF3 EVI5L FBXO9 ACOT8 TPST2 BEX4 PITRM1 SLC2A6 ANK2 KCNC4 ZDHHC22 FBXO27 SERPINB8 SEZ6L HDHD2 FADS3 PARP10 ADCK1 ECE2 ZNF804B M6PR TRPM6 SPTBN1 POU6F2 LACC1 ADARB2 PGAP3 ACRV1 IL1RAP RNF19A DGKA MINK1 CALB1 MFF PINK1 MC4R EPHB6 BTBD9 CYP1A1 BCAS2 KCNC3 CLDND2 MAP3K13 RABGGTB ASB13 SFMBT2 PLB1 SLC10A4 NKAIN2 RNF215 ANTKMT KCNQ5 IQSEC3 TNFSF9 HRH3 HMOX2 FLYWCH2 RIC3 MCF2 OR2W3 SPRYD7 HTR1B LYPLAL1 SLC25A12 PPP2R2C GGN NDST3 SLC8A1 CSDC2 TMEM14A ZMYND11 PPFIA3 INSIG2 TRIM7 HOMER2 RIMS4 EPHA10 HCN1 GTF2H1 TPM1 PANK2 TMEM45B GRIN1 PKP4 PRSS54 KIAA0513 COX11 PLCXD3 CACNB2 DNAJC19 ZBTB47 CCDC3 VSTM2B DRC2 PRPS2 CYB5R2 RBM20 COL4A4 RAB11FIP4 RS1 TBC1D13 CDADC1 RAPGEFL1 HBQ1 FMN2 NRG2 PPARGC1A ELAPOR2 ZC3H12B SUOX AJAP1 WWC1 NXPH2 ACTN2 UST DLGAP3 ABCA5 LMF1 BRMS1L TNFSF12 MOV10L1 MGAT4A LGI1 TFR2 MESP1 PNCK

Column: 41380_2020_671_MOESM7_ESM.xlsx-Suppl_Table_2-Unnamed_16
Caption: mental retardation protein (FMRP) and microglia modules from RNA-seq studies of ASD brains (Fig. **2**)  Data Set 2
Genes (551): HCFC1 EPHB2 CDRT4 SCNN1G FHDC1 ITGB3 GNA11 FBXL19 NHSL3 CEP89 PGBD1 EIF3A JRKL ARHGEF18 STX6 SNAPC4 MEN1 NTN3 RAI2 ZNF341 INSR CHD3 KAT6B ZSWIM3 SLC25A29 EP300 ATXN2L SMG1 SCUBE3 DHX34 EXOSC6 NALF2 ARHGEF10L PRR12 ATF7IP WDR81 CAVIN4 MSL2 CWC27 GPR161 CBFA2T3 LRIG2 WIPF3 KBTBD2 MED1 SLC66A1 RAD50 RAI1 RERE KLHL11 LRRC3 ZMYND19 PHF3 RPRD2 ENOX1 SAP130 ZNF446 EPB41L4A RFX1 RSBN1L SOCS7 SCAF1 ZC3H13 USP21 CIZ1 FUBP1 FBXO46 ARHGEF11 ZNF253 ZNF180 PCDHB11 COPG2 PCGF2 POLR1A REV1 FAM193B CRACD TASOR2 PCDHB9 ZZEF1 ZKSCAN1 AKAP8 ZNF714 LRRC55 MAPK7 SPTAN1 NDST1 AKAP9 TTF1 ERCC4 MYBBP1A SLC9A3 NFXL1 CSNK2A2 MLLT1 PITPNC1 ZNF182 MFHAS1 FAM193A SLC38A1 CWC22 PLCXD2 SRCAP RBFA SCUBE1 FEM1A KLF3 BAZ1B NCKAP5L MPHOSPH10 SETD2 TPSG1 CNOT3 PATL1 PNPLA3 BRD4 TMCC1 SPEN BIRC6 RASA3 HEXD SUPT6H ZNF445 ZNF708 ZNF551 KIAA0586 ZNF532 ZNF652 HIP1R RNF34 YLPM1 ZFP62 PCDHB13 RTL9 SAFB ZNF318 ARHGAP35 MED13L SCRT1 CABLES2 ATXN7L1 LZIC PRR14 PRRT4 SETBP1 ZNF235 HNRNPUL2 CSNK1D GTPBP2 MAST2 TOP1 DNAJB7 CELF3 MACO1 TMC2 ZNF431 ZBTB37 KLHL17 AMMECR1L DROSHA RAB2B CILK1 ARHGAP39 SCAF4 NPR2 ALDH1L2 NSUN3 FZR1 ZNF638 SMCR8 IGF1R JAKMIP2 DGCR8 CORO2A GMEB1 ZC3H4 LHFPL4 IWS1 SLC35E4 DISP2 PLXNA2 ACER2 ZNF711 ZMIZ1 CYB5D1 TCOF1 ZKSCAN3 MNT ASPRV1 MAML3 MYO9A BAIAP2L1 ADAT1 AHCTF1 USP49 LRP8 SPECC1L GPR139 TET3 YY1AP1 LEO1 PRRC2B HARS2 IFT38 SURF6 PHF12 PALB2 SEC63 POGZ EPG5 ZNF786 UPK2 CEP120 BRCC3 SCAF8 ZBTB2 GTPBP3 ATRIP TMEM213 FMNL2 BICRA RAB3D SENP7 ELAVL3 ALOXE3 TGFBRAP1 EPC2 BPTF GATAD2B PLCG1 SIRT7 STARD5 ULK1 MORC2 KRABD3 TOP2B ROBO1 TAS1R3 ZNF493 SOBP GTF2H4 MICAL3 ZNF777 ZNF117 WDR59 USP27X UBTD2 ARID3B OGFR CACNG7 BRPF1 FBXO11 ZNF609 VPS39 CBFA2T2 STAG3 ZNF623 ZSWIM4 ZNF682 OBSCN ESCO1 NIN SMG6 CYP26A1 PPRC1 CISD3 AKAP1 ZC3H11B TOP1MT SIN3B TANC2 BTAF1 RBM19 PEX13 ZNF558 TUFT1 RANBP3 ARID1A GPRIN2 ANKRD45 RSAD1 EPS15L1 ZNF513 UBE2O FAM20C TXLNG SLC38A7 COG3 ADAMTS10 NAA35 PCM1 ZNF737 LMTK3 FNBP1L ZNF454 ZNF486 SLC35E2B MGA MATCAP1 MAP3K3 HUWE1 TAF4 ZNF142 KCNRG PTPRS RPS6KB1 HLTF SLC25A30 DLK2 UNC79 TAF1C NINL SMC3 BCL9L ANKRD13B RTF1 TUT7 CNOT6 E4F1 SSH1 ZBTB49 ANKRD49 BCL9 TIMM8A PARP6 POU2F2 AHDC1 SEMA6A DYRK1B ANO8 ACOX3 SLC35E1 HELB THRAP3 MBD1 KIF27 SMURF2 CELF1 RAPGEF1 ZNF280C RNPS1 CSRP2 CALR3 GON4L RUSC2 CTTNBP2 TIGD2 POM121 HTR1A DENND2C UBR4 TEX22 CD101 FCHO1 ADNP DSCAML1 ZBTB41 ATN1 ZNF138 SMTNL1 UTP15 ALKBH8 ZNF287 KDM6B DHX29 FAM184B ZBTB8A PSPN CREBBP TMEM81 NFIX KLF8 ZNF736 RNF24 KHSRP PRSS27 SETD1A GRIP1 SKOR1 SEC24B MOB3A ZNF566 TNRC6A CMTM1 FAM171A1 COG8 PRR14L ZNF585B ZNF430 LRRC4B PCDHB14 EIF2S3B CTIF TMEM39B ZNF605 MED12 RNF44 ZNF8 PHRF1 ANKRD17 APC2 BICD2 CXCR5 ERN1 NOVA2 YEATS2 DHX16 DCHS1 TRRAP ZNF213 ZNF324 ZNF407 PRKCSH IL16 MIER2 DNASE1 ATRX STRADA NUFIP1 MOGS UBXN2B ZNF18 CLK3 TET2 CWC25 NSUN5 PLXNA3 MBD5 MAP4K4 DOC2B RAD54L2 KLF7 SFT2D2 ZC3H18 KDM2A DEPDC5 CCDC97 DDX46 SLC7A6OS BCORL1 ZNF324B ANP32D TCF20 ZNF629 WDR4 GPATCH1 TRAF6 PROX2 RFX7 PHC1 MTF1 DUSP12 CCDC120 NFRKB SIPA1L3 ABCC1 NIPBL ZBTB43 ZNF579 ZMYND8 POM121C TOPORS ZFP90 PCDHB16 NCOA5 ATCAY PTPN1 PHC3 ZNF852 NCKAP5 SMARCA4 ZFP82 PAK1IP1 NOL8 PRDM4 EFNA2 TNRC18 UPF3B CORO2B SEMA3C SAFB2 NCOA6 ZNF414 PRDM10 PHACTR4 ZFP3 RCOR1 CLMP GRAMD4 ZNF296 TMEM192 PPIL2 FBXW2 ANKRD16 CDR2L SUGP2 TAF1L PRRC2A ZNF791 SRRM4 B4GALNT4 TSSK2 EP400 ZNF562 TMEM44 SKIC3 GRIK5 MED7 UGGT1 CHAMP1 ZNF583 ZNF462 PHF2 PGS1 SLC12A6 SRRM2 CCDC82 PTPN23 ASXL3 RALGDS HIRA DHX38 SETD1B ZNF554 FOXG1 PROSER1 PPAN-P2RY11 SKI MLXIP DSCAM ZFP37 DCP1B GRIK3 ZNF281 ACTR8 TRIO CSGALNACT2 DOT1L SRGAP1 CLEC16A ZNF790 PPAN LRRC37B ZFP30 GOLGA5 ZSCAN22 FBRS CDK13 CLIP2 CTC1 SAMD10

Column: 41380_2020_671_MOESM7_ESM.xlsx-Suppl_Table_2-Unnamed_17
Caption: mental retardation protein (FMRP) and microglia modules from RNA-seq studies of ASD brains (Fig. **2**)  Data Set 2
Genes (732): SMARCC2 ZNF250 KHDRBS1 DUS3L NUP62 PRP4K EXT2 SNRPA ALPK1 SIN3A PRKAA1 HMGA1 GYS1 RAB8B HNRNPL ZFPM2 CDK12 SNRNP40 VRK1 DCAF12 GABPA FADD ZNF507 RPRD1B UPF1 DCAF15 CORO1C INTS1 SRSF10 ZBTB5 SEC24A ZSCAN12 VIRMA CDH2 TFAM RMI1 SECISBP2 HNRNPM EIF3B HNRNPF SOX5 RUVBL1 H1-10 URB1 POLRMT ZDHHC18 FANCC TNKS MID1 TSC2 FOXP4 PSME4 PHB2 ALDH18A1 PATZ1 NIBAN2 CENPV RECQL CLP1 IGF2R MYT1 ZNF484 XRN2 APEX1 AXIN1 KDM1A PCBP2 LRRC1 CUL4B MAF1 FPGS CEP41 CHAF1A ZC4H2 CUL7 CNOT6L PCIF1 PML ZNF260 BEND5 OXSR1 ANKS1A SLCO5A1 EIF4A3 ABT1 LRRC42 DNALI1 PTPRZ1 ITPRIPL1 CEP97 DDX20 SMARCB1 CCNT2 ODC1 EFNB2 DPYSL4 PARP11 NONO TTC21B CTDSPL2 TGFBR1 DBN1 FAM53B GLCCI1 UIMC1 DCAF5 DLL1 ERCC8 DCC PIK3R3 RP2 U2AF2 SRC ABL1 GNA13 CHST10 EHMT1 SMNDC1 MAML1 MCMBP TIFA CCNT1 LDAF1 NAA15 CBS ARID2 SNX6 SH3BP4 SOCS4 NCAPG UBA2 TXNIP ZNF519 CEP85 MAGED2 GTF2I GART ZNF687 XPO6 SIGMAR1 MCL1 ZNF143 CENPH CDV3 QSER1 KIF26A LIN9 BCLAF1 LIMK2 RMND1 ESS2 CTBP2 KARS1 ZFAT ARL5B ZCCHC3 CTCF PPAT NIPSNAP1 TAF5 GMPS AFDN ZKSCAN2 MASP1 BCOR SP3 NARF PHF6 FAM171A2 FSCN1 SIGLEC11 GTF2E1 ARID1B BAZ2A MTMR1 NUP133 DNTTIP1 ZC3H3 NXPH4 BBS9 PRMT7 GLE1 BRWD3 SLC25A1 BRMS1 NSD1 VANGL2 ARL13B ZNF787 UBE2I ACTG1 MRPS16 DCAF7 FXR2 SEL1L3 PHF8 DUSP4 PTOV1 AATF TMPO MLH3 SMARCD1 G2E3 TTI2 AUTS2 ST6GALNAC3 MTA2 FKBP7 LMAN2L CBX8 EXOC5 RND3 SYNC ALMS1 CREB1 SAC3D1 CASP8AP2 CEP63 G6PD DOCK7 NUP98 KATNA1 TBL3 MAP3K7 PPP1R15B SMARCAL1 KLHL25 GTF3C1 ARL2BP PIGN SHB PIP5K1A DIS3L2 ZNF569 PAPOLB AQR GTF3C3 SUV39H2 ZNF217 DHX15 BOP1 SHISA2 TMEM201 SPG21 PAPPA2 KDM3B ZNF24 ZSWIM5 UNG RALGPS2 H2BC5 LCOR DDOST ELAVL1 MED28 NUP214 FOXN2 XPR1 ADM2 ACTL6A POLDIP3 DET1 IPO4 PDIA5 CD2BP2 ZNRD2 AAAS SEMA3F ZNF668 TMTC4 PPM1D USP1 TRDMT1 DHX8 GPX7 IRF2BPL ZSCAN20 PLEKHA8 MAN2B1 BOD1 TAX1BP3 NEK1 BCL11B POLR3D TIGD5 TSC22D2 PSMC3IP TET1 JRK FTSJ3 CEBPZ STK35 BRI3 METTL14 KDELR1 SENP1 RAD1 ZNF628 SF3A3 IRF2BP2 SMCHD1 CCDC71 RBM14 SNRNP200 KLHL9 UBE2R2 CABP7 TRIM24 SYNCRIP ERCC5 ZFAND3 XAB2 INTS9 POLK CA12 BFAR ZXDC WDHD1 CPSF2 DYNC2I2 RRP1B PKN1 RNASEH2A NOP53 SEC61A1 NCBP1 RASSF1 SRRT NFIB CRKL PRKDC STAG2 DVL2 ZNF160 RNF138 SORD CAD IL4I1 BICD1 NT5C2 CIDEB EED CPSF3 FBXL12 ELMOD2 CKAP4 PRPF4 PIAS4 CDKN1B ZNF703 ZNF100 PTGFRN EFNB1 BAG6 GNAI3 OTX1 TAB1 ZNF516 PYCR1 DDX39A NUDT1 ERI1 ZNF496 RNF5 PLAG1 AP3M1 IGF2BP3 BTBD7 GTF3C2 ZNF93 MMP15 LRP5 ZNF148 DPEP1 EIF4EBP1 FOXN3 FGF18 RLF AIMP1 ATAD2B USP3 SYTL3 HAUS6 POLD3 FANCF UBE4B SMC1A GPATCH3 ILF3 MEPCE TBR1 RAVER1 USP47 EML4 TNPO1 KDM6A MXI1 CSTF1 PDCD11 MCM3AP ZNF672 APOM SSRP1 DIDO1 MPPED2 MIDN CNOT1 RBBP4 ZBTB40 NFYA PKNOX1 ZMYM4 TLK2 ST18 ACVR2B ZZZ3 DVL3 ZSCAN30 BRAP TMEM177 MTA1 FBL TUT1 PDCL PHF23 LCA5 DAXX RAI14 GATAD2A FAM89B BYSL IGFBP2 SIRAL2 MYD88 NUBP2 DTYMK CHD4 CERS4 MACROH2A2 NUP188 WRAP53 ING1 PRIM2 DDX6 TIMM44 ACLY RAB8A BCL11A NUP43 UBE2G1 KIRREL1 SRSF4 DPF2 RFFL NOC3L MAZ LIG3 PPP4C CDC34 RNF169 TTI1 MCPH1 NSD2 DNAAF2 ZNF620 ELP2 HNRNPA0 XPO5 H3-3B ZBTB17 CBX2 SPNS1 HAUS1 ZMYM2 ZNF212 CHRNA5 NHEJ1 DNMT3A THAP11 MEX3D BAZ1A CBLB DHX9 RPN2 MSH6 HNRNPAB ZNF618 H1-0 SLC7A6 THAP4 VARS1 PHIP EMX1 ILF2 LCORL IPMK CBL PRPF40A MED30 FAM76B DDX23 CTNNBL1 SINHCAF PASK RBPJ FEZF2 SLC23A3 TNPO3 CHTF8 RNF166 FOXO6 NUP205 STAG1 APH1A GEMIN4 MRPL42 SPSB4 ENAH AKT1 PCBP1 SYMPK RALY CPSF1 PAK4 ALKBH1 ARRDC3 RCC1 TTYH3 CENPB POGLUT2 ZNF195 HSD17B10 ZNF451 KDM5B RNPEP FIZ1 MAD2L2 RBM27 FAT4 RBM3 KAT6A ZC3H10 USP19 NRF1 CDK5RAP2 MCM7 PUS3 PIBF1 ZNF654 TSEN34 MKS1 CAPRIN1 TCF3 EEF2 KLHL24 GTF3C5 FBRSL1 KPNB1 RNF122 SKA2 CBX1 IGFBPL1 SMAD4 PDE9A SEC24C WDR3 PARD6G ANP32A MIOS UBXN7 FEM1C PDS5A STK11 COX15 GALNT1 SUPT16H ANTXR2 RCOR2 IGF2BP1 ZNF646 PPIP5K2 WDR77 TELO2 HIF1A PGAP1 SMARCC1 PHC2 RRM1 TDRD3 CSNK1G1 KDM5A CDKAL1 PRPF8 TLNRD1 RBM15 SETDB1 SUZ12 SNRPB XRCC5 SART3 KAZN LMAN2 MYO5B NOC4L CRNKL1 MOSPD1 NFIA IPO9 TAF1A YBEY NUP88 NAT10 LBH RSF1 ZDHHC15 CDH24 DCP1A USP6NL FAM181B TMEM98 LDB1 MED13 DLL3 BUB3 BARD1 RBM42 ZCCHC7 RING1 EHMT2 URB2 SYNE2 MMS19 KLHL7 MSI1 CSTF2 MINPP1 NVL CHD9 FANCE EPHA7 UCP2 CASC3 CBX5 PAPOLA ZBTB25 ASF1A PFAS INTS7 SCRIB SERINC2 CDK4 SLC25A39 SF3B3 PDIA4 IMPDH2 HSF1 SON ARF6 PRPSAP1 KIF20B ALX3 SF1 CADM1 NEDD9 ZNF85 MCM9 PRKX TRIM28 NUP107 IGLON5 AMOTL1 SF3B1 TANK SOX4 CORO1B PHF5A COG4 EZH2 PWWP2A PDGFC ZNF292 ZFP64 PRPF31 CDCA4 POLR1E PHF21B EFTUD2 PELI2 COPB1 RFWD3 DIP2B CRYGD AKT3 CDKN2AIP ZNF526 IFT140 NHLH2 ZNF681 IFT81 HDAC6 ZNF606 PTMA ZNF22 NOB1 SENP3 DHX35 RBM10 TMEM11 HNRNPUL1 C2CD3 ST8SIA1 RNF216 DIPK1B FBLN1 RBM22 SRSF1 FER HYAL2 RSBN1 NAB1 TFDP1 CEBPG CISH LMNB2 SART1 DCAF13 ZKSCAN5 DAZAP1 DDX21 ZNF561 UBR5 IKBKG
